Paper: PMC8650217
Gene lists read by software from the paper's tables and supplementary files (Rummagene). Names were converted to human gene symbols, whatever the organism studied; row order is not kept.

Column: DataSheet_2.xlsx-DEGs_at_6_hpi-Gene_id
Caption: DEGs list at 6 hpi  Click here for additional data file
Genes (1358): ZFP36L1, TNPO2, UGCG, PDE4D, COG5, ZNF324, CYTH2, ARRDC2, ZNF804A, SLC40A1, SLC25A30, LIMK2, MFGE8, SIRT6, BBS4, HERC3, INTS11, ARF6, SKAP2, UNG, ATOSB, ST6GALNAC3, PSMD10, PHLDA1, HIVEP1, KCNJ4, TM7SF3, NAT10, JOSD1, XPO6, DNAH1, ZNF414, ZNF142, NEXN, PHF6, ZNF692, SDHAF3, KDM6B, MAPK7, ZC3H12B, EHD1, NF2, PER1, MYOD1, RNF146, SCAI, LIN9, TMEM37, ATG2A, LAYN, TGFB1I1, ARRDC4, ZZEF1, LRRC47, SEMA4B, PKD1, MED12L, KTN1, RBM33, SPOUT1, SFSWAP, RPTOR, CDKN3, GRIN2C, IKBIP, SHTN1, LOC122513141, PUS1, ARFRP1, ADPRHL1, CNOT12, MIDEAS, DPH2, TRIM72, BYSL, CCNG1, HSP90B1, MTX1, EIF1B, TLE4, COQ7, SNAI2, ZMYND8, CLN6, PLXNB2, IFTAP, TTC33, NTNG2, EPHA4, MICALL2, TRIM16, MEF2D, MCM5, ABRAXAS1, TRIM47, SLC17A5, KIAA1143, BOK, ATP7A, CCNH, POLDIP3, ARHGEF11, USP36, CYFIP2, TRIM56, TMEM266, GOLGA3, MTMR14, TTC13, C14orf119, MED20, PCYOX1, POLR3D, ENC1, RBM12B, AQP3, GRAMD1C, AGXT, ARHGEF2, TUBB3, PDZD7, AP3B1, TET3, GLO1, LRBA, FAM222B, UBALD1, PKMYT1, NAE1, KIF11, RB1, PLS1, LOXL2, ATP2B1, CDH15, FAAP100, PDGFA, DGKD, NRTN, ME2, KLHL29, SRRT, RABEP2, TMEM123, FHIP2B, PRPF40A, FANCA, SLC30A9, TOP2B, ZNF407, GADD45B, SNAPC4, CCDC97, RGMB, CDK19, YTHDC2, CTBP1, CDC25C, SMPD3, CERS2, CDKN1A, TWNK, KIF18A, GK, SH3BP2, TAOK2, PNRC1, DIMT1, NKX3-2, TNFRSF9, SMG9, DKC1, STAU2, RASSF2, CRYZ, ZFYVE1, GLIS3, B3GALT5, SSB, SRPRB, SGCA, CEBPZOS, EMC2, SLC2A1, URGCP, TMEM130, TRIM8, ACADM, E2F4, ZC3H3, SVIL, CNTNAP1, STARD4, U2AF2, IRX3, MEN1, STS, ZNF480, DEPDC1, SMIM8, NFKB1, PABPC1L, H1-0, ABTB2, THOC6, DUSP4, AEN, DENND4B, RCC2, SLC39A10, SRPRA, DDIT4L, PTPN23, CASP8AP2, TXNIP, PIK3AP1, VGLL4, MUS81, FCGBP, INPP5E, HS3ST3B1, TMEM106C, C8orf33, ITPRIP, SPRED3, MIPOL1, LENG8, REXO1, PAQR5, CBARP, RRP8, SGO2, PPP1R37, NFASC, PLAU, C2CD4A, H2AC6, XPR1, FLNC, P2RX5, MAGEH1, CC2D1A, IRF2BP2, MAFK, USP48, EGR4, TMEM201, LAMC3, FOXA2, DNMT3B, ACBD7, RELL1, ZDHHC20, RELA, SMC4, GPR108, INTS3, POLR3G, SLC27A1, ZFHX2, RRP9, KLF3, ANO5, DOCK6, DDX11, BUB1, ST3GAL2, SPTAN1, SH2D3C, ZNF43, SACK1G, NRDC, PHYKPL, SMARCD3, DLGAP5, MSRB1, SERPINA10, MAGI1, KDM4A, DDIT4, TUT1, LRRN1, FKRP, PLEC, DNAH6, ITPKC, ATXN2L, BRME1, RBM14, RAB26, IQCK, SRP54, ESF1, MAP3K11, DHX32, GON7, EXTL2, MSI1, RNF141, TJAP1, LIF, BET1L, ARHGEF6, WNT2B, CCN1, HIF1AN, YEATS2, DHX37, VRK1, HCFC1, HES1, PPP1R1B, MSX1, TSPEAR, LBX2, ANKRD34A, TNFRSF8, WDR81, RABL2B, DSCC1, CTU1, TRMT61A, ZFP41, ZNF844, PHF19, SCP2, PRKAR2B, FKBP1B, RPS6KA4, DCX, MCM3AP, PLBD1, RNH1, ATF3, PAPOLA, AFAP1L2, TNC, ECSIT, MYH9, SLC7A5, KIF20A, VLDLR, ZNF776, HMGN5, CTPS2, MAN2C1, TAF4B, MYRF, F2R, KIF15, PLK3, RTEL1, PLEKHG4, SART1, SMARCA1, ACOX3, CFH, QTRT2, TOMM40, AVEN, TMEM35A, FAM193B, IL32, DYRK1B, SNRPA1, TGIF1, SLC1A4, GPR155, ACTG1, LRRC34, TSHZ3, GYG2, RFX1, KDM1B, TEP1, SEPTIN10, TMEM106B, ASPM, SACS, RECQL5, SHISA7, KAT2A, C14orf39, ITPR2, CPS1, AJM1, MDGA2, DECR1, RNF31, JUNB, LONP1, ORC4, MIMS2, POLDIP2, FZD8, TJP3, SNX33, DLX2, UBE2L6, TVP23C, RPS6KA1, SPRY4, ARMC6, NSUN5, PLEKHM1, HPS3, MAFF, SLC43A1, CBX8, SPRED2, HUS1, ZC3H4, CDKN2B, COQ8A, DIAPH2, TBC1D5, PACC1, OPRD1, PPP1R15A, DZIP3, KMT2B, FAM184A, CHSY3, TOR4A, MSL1, FOS, ANKRD6, SMARCD1, ACSM3, OTUD1, MBOAT2, MAMDC4, ARHGAP9, TSPAN18, BDH2, RAB31, GCSH, CAPN15, DCPH1, CREBBP, ULK1, KRT80, COG2, PKP2, MAST2, BPGM, PHRF1, SYDE1, SLC3A2, URB2, MRM1, DCAF15, DYNC2H1, BMP1, ZRANB3, SYNE2, PLD1, SKA2, VGF, GMNN, RIC8A, TMEM167A, ADAMTS14, PIGK, HSD17B11, MATCAP2, LIN7A, ABL1, RNF44, TNS2, ZYX, PDE6D, HOXB2, FKBP3, TIMMDC1, RHOT1, DENND2B, RAP2B, CUL7, UTP3, PARVA, NAPRT, CASC3, WWOX, ZNF586, RAB42, PLK4, CRTC1, EMC1, LAMC2, RPRD2, PIEZO1, DDX56, GNG2, TSC22D2, ANKRD11, CLUH, C6orf62, TDRD7, CHRNB1, STC2, LTO1, EDC3, PUF60, ATP2B4, ZNF512B, WDR4, HLTF, AHRR, REXO4, RGS3, SMN1, ZNF22, DTX4, SEMA4C, PYCR2, TTPAL, MOB3B, BICDL1, HARS1, LTK, AMPD3, PFKFB3, GPAA1, ERCC6L, CPSF7, UBE2O, PPP2R5C, TLNRD1, ANKMY2, MBD3, EFHD1, PLEKHA8, LETM1, ECT2, SBF2, DOK6, GLTPD2, ARHGEF40, CABLES2, CCDC80, MAPK15, HSPA12A, IGHMBP2, FRMD8, EIF1, KBTBD7, MYH10, NLE1, AGL, TRIB2, RAB11A, SLC75A1, GMEB2, ZCRB1, EEF2, LMF2, MED15, KLHL17, SPRTN, MFSD12, KLF2, MBD6, PER2, KCTD15, STOX2, LTBR, MAPK8IP3, APBB2, INTS5, AK3, ZNF646, GIGYF1, FBXO36, FHOD3, PRDM16, SEMA3F, CACNA1G, IFT81, IFI16, HLCS, SPA17, CCAR2, BRD2, PES1, PHC2, GADD45A, GOLGB1, KCNN1, CEP162, ZNF605, QTRT1, SHISA2, AOPEP, BRPF3, TERT, TONSL, TMEM150C, ZNF772, ZNF618, GTPBP2, ITFG2, LGI2, ACHE, URB1, MIDN, ATXN2, OTUD7B, CTU2, POLRMT, NDUFA5, CMC2, DPP7, CHST10, CD44, PHKB, ADAM22, PHACTR3, NBPF1, MIS18BP1, TTC3, KIF19, IFIT1, NEK2, ACTMAP, RALGPS2, STAC2, PPCDC, FADS3, ALAS1, AGPAT4, HSD17B4, CENPK, PPP6R1, SMAD3, PSIP1, CAD, HSPA4L, SSX2IP, KHSRP, GGT7, HK2, TFE3, EEF1D, ARFGAP2, PDP1, SLC4A11, SUMO1, PLEKHG2, SLC4A8, FIZ1, SF1, ZNF335, INTS8, ELP4, DUS3L, LRRC56, LBH, APC, PIK3C2A, ATN1, LAMB3, GRM4, RGS9, OCLN, GEMIN5, STMN1, HSP90AA1, CPEB1, NNAT, ZNF581, ABRACL, MTF1, SEC61A1, EIF3B, NOL6, GNG7, TAF1, PRR22, TNS3, SMARCB1, HIBADH, HDIP1, NUDT6, KIF20B, BBC3, GTPBP6, MAP3K15, SAMD12, MRPS6, SHANK1, WDR74, SAMD9, HMMR, ZNF343, AGTPBP1, DYSF, ISL2, PATJ, CITED2, CTH, SYVN1, SMOX, FASTK, FGD6, H1-2, CLIP2, PITX3, ASCC2, NEURL4, TAPBP, USO1, CACNG4, EPB41L1, LARP1, ANKRD13D, DDR1, ATF5, FOXL2, EPHB2, PCDHGC3, DLG3, NUF2, SEC16A, UBE2T, TLE3, HSDL2, ZC3H18, SRPK3, MGARP, RAB11FIP4, TXLNA, SIPA1L2, ARMC5, FAM219B, COL4A1, OSGEPL1, RNF208, YJU2B, TCF25, PARS2, PIGN, DES, SLC9C1, PRR12, CORO2A, SLFN5, NRP2, ZMYM1, PLK2, ATAD3B, EGLN3, STRBP, TNFRSF1A, SLC30A1, ZNF460, AGPS, PPP1R18, IRF2, COLGALT1, GDPD1, RNF175, FOSB, ABCG4, HIP1, ELF4, HIVEP2, SRRM2, GFPT2, WASHC3, AEBP1, MANEAL, SASS6, SMG5, CIP2A, NLGN1, ABTB1, SLC44A3, IFFO1, SCAMP1, LAMP1, CCDC34, MAP3K14, SKIC3, MGLL, WDR6, MMP16, ANKRD46, ACBD4, MGAT4A, CCDC150, RASSF1, PPP4R4, KLF6, CCZ1, PVR, PTTG1IP, ODF2L, KCNJ15, WDR17, RAPGEF4, FBXO31, ATP5MG, WDR90, NHSL1, PPP6R3, SLC10A3, HOXB8, SPRY1, ELOVL2, ATG4C, AKT3, PTTG1, RCBTB2, SRSF5, PLOD3, STON1, KLF10, DKK3, BUB1B, SLC35D1, BRD4, GNB3, UGP2, SRGAP3, HLA-DMA, ZNF598, TMEM43, QRFP, TMOD2, PDLIM4, GOLGA4, FER, CCDC78, IFRD2, MCL1, MTARC1, COL1A2, SLC27A3, DEPDC1B, PPIG, VDAC3, TRPA1, PRICKLE3, COL4A2, RCAN3, PRDM15, CDK10, KANK3, SCRN3, ZFYVE16, NCLN, SF3A2, CLMB, LRRCC1, DOK7, TTK, DDX31, ALPK2, DMWD, IER5, SLC9A1, SIX2, DIXDC1, RTL5, PCDH7, COQ4, KCNA7, ERN1, STK40, GGCT, CSTF3, TESK1, GPSM2, FN3K, UBQLN4, MON1B, PROCR, MIGA2, TMSB15A, IBA57, FAM131C, RALGPS1, ZNF277, IMMP1L, PNMA1, CETN3, ARL15, B3GNT8, SLC66A1, SAMD4A, PEG10, PSMB9, MIIP, MCTP1, MLF1, ANKRD12, DPH7, FEZ1, RAB3B, PPM1L, RBBP6, APOBEC3G, HLA-C, KSR1, SBNO2, COLEC12, UNC5B, NOL3, BSDC1, SNX2, SLC52A2, GNAO1, RHBDD2, TMEM222, SLC11A2, STK11IP, GJC1, NR4A2, ZNF316, UBXN8, GLYCTK, TAF1C, DIPK1A, CDK14, LYRM7, TNIP1, BICRA, LRRC40, SLC1A5, GMPR, RECQL4, PDK3, ZNF707, LRRC41, FKBP7, GNG4, NCAPG, SCD5, BCAR3, HDAC9, ACAT1, BAZ2B, SCAMP5, NUCB2, PXN, DHX34, FAM124A, CTSV, TICAM1, SMC3, CCN2, ARL10, IER2, TRAPPC2B, CXADR, SIM2, GK5, SUSD1, MAP1S, NREP, JAG1, ABCD4, KNTC1, COL6A1, P2RX6, NDC80, AKT1S1, PDSS2, SCAF1, SPRED1, ZC3H7A, IRF2BPL, RGMA, LRRC20, SH2B2, SETD1B, PLCB4, RNF150, CEP55, SBK1, GPR160, NDOR1, TCAF1, KCNMB4, RHBDL3, GLCE, TOP2A, ZWILCH, DOT1L, TMEM170B, PLXNA3, BLVRA, LYSMD1, SPTBN5, ZC3HAV1L, CHST3, ZNF691, TNFAIP3, CCDC167, GPANK1, ZKSCAN7, CCDC88A, VCAN, PSTPIP2, TFAP4, MYBBP1A, CDK1, PDCD11, ZNF696, KIAA1549L, FLNA, SQSTM1, AXIN1, DDHD2, ZC4H2, HINFP, DUSP5, EGR3, IQGAP2, CECR2, HERPUD1, PLA2G4C, KIF14, THEM6, CENPF, SFXN5, ZNF282, SNX14, GNB4, ARC, SMC2, DUSP6, ZNF107, SMC6, PRKCSH, RHOT2, TUBGCP6, ITPRID2, HIPK3, NOP14, ALPK1, C4orf33, LPCAT2, APOBEC3C, CPNE7, TCF7L2, PPP1R12C, ANKZF1, RRP12, CD2AP, ZNF697, IGFBP3, RBM19, DRAM2, MDFI, IMPA2, NFKBID, SLC2A6, SLC29A4, TIMM44, SERPINH1, HOXB3, MBTD1, PCNX3, HIBCH, SLC35E4, ZNF668, VPS13A, ATP8A1, LACTB2, STEAP1, MKLN1, PLEKHA5, PMS1, BCL3, ATP5PO, CCDC9, ALDH16A1, RIN1, DENND5B, CD151, SDF4, AKAP9, NAV3, CRTC2, GCDH, EGR2, BOLA2B, DHX38, IL11, DDX51, UBALD2, TBC1D8B, NAB2, NCAPH2, TMTC3, KIAA0753, TRIQK, TRIM41, PAQR8, STX11, CILP2, HSDL1, MRPL13, ADD3, SOWAHC, HGS, POLD1, RCN2, GAS2, CLBA1, IER3, EEIG2, POLR3E, DOCK11, CPLX1, PPFIBP2, TRMT1, PGAP3, SRP9, ALK, RAVER1, SMAD7, PIP5K1C, DPYSL5, SLC60A1, SCLT1, ARHGAP4, ZSCAN5A, CHEK2, PRPF3, ITPKB, NIBAN2, PJA2, ZDHHC5, TELO2, CEP170B, IRS1, CENPE, SCN4B, PCNT, HLX, HMGN2, RAB11FIP5, AP5Z1, ZFYVE27, SOX9, ZNF641, ACADVL, CLCN7, EIF5B, CRYZL1, RUNX1, FBRSL1, ITGA1, CHN1, LIMD1, STK26, TRAPPC13, COG6, MZF1, ZNF292, TMEM79, THOC2, PCDH19, CXCL1, L2HGDH, SERTM1, BTG1, PRR11, ARSJ, CCDC18, PITX1, EXOSC5, ATXN1, VPS37B, BRCC3, BLTP1, RIDA, EGR1, MAP3K6, TEX15, NTN4, RPRD1A, CD9, CYRIA, UBE2V2, MASP2, ORC3, LCORL, FAM174B, HEY2, GET1, RIPOR1, SYNJ2BP, DLG4, TMEM158, FAM153A, TEPSIN, NMRK1, MTHFD1L, KDM5C, PPP1R16B, PDCD7, CKAP2, ARRDC3, PRRC2A, GALNT13, CALD1, SNX4, LATS2, OSTF1, C9orf72, NPIPB5, TSC2, SEPTIN3, PHLDA3, IRS2, TAOK3, ARL4A, RBM20, AJUBA, PPARA, TMEM198, MAP3K7CL, PTCH1, ZSCAN20, MYL5, LPP, MRPL10, GNAZ, ADGRA2, NAT9, KLF4, SLC1A1, SPC25, OSBPL1A, CEP70, GSDME, NOTCH2, LANCL2, LOC102724428, MTM1, RASIP1, TPMT, ADGRE2, DCTD, NDRG1, ICAM5, DNAJC13, ACOT13, RELB, SLC35A2, DTX3L, NFIA, PRRT4, HS3ST3A1, SH3BGRL, ADAMTS17, SLK, ABCC10, NUAK2, ATRIP, FURIN, HEY1, ZNF777, CHRND, HSPB8, CTDSP1, GPALPP1, CHERP, PPRC1, SDF2L1, CBLN1, ANP32E, CLASRP, COPB1, TMPPE, NUDCD2, MAX, TRIO, ZNF623, SGF29, KDELR3, CXCR4, SH3PXD2A, PLS3, ZSWIM8, CALCOCO1, PBK, BRD1, MYPN, RAB29, CEP112, AXL, CAMTA2, BABAM2, TRPV3, TPR, SRSF7, ASAH1, PLEKHA6, PHLDA2, NFKBIL1, XIRP1, ATRX, UCKL1, UNC5A, MMD, IFT80, MRPL19, EIF2AK2, C1orf54, UBTF, PXYLP1, TRIM38, CCDC22, FBXW5, TMEM259, MOGS, NFE2L1, DYNC1I2, TAX1BP1, TRAPPC14, FAR2, FBXO32, ARHGAP1, RXRB, SIX5, SEPTIN7, SREK1IP1, SMCO4, PAIP2B, SPRY2, TNFRSF10B, RASD2, LMBR1L, CRAMP1, ZNF513, TRMT10C, DIO3, RAP1GAP2, EPOR, ZNF579, KLHL7, SMURF2, FBXL6, MPC1, LOC102724200, CKAP5, GPATCH4, SH2B3, SYCP2, PLA2R1, BCAS4, BIRC3, ZNF394

Column: DataSheet_2.xlsx-DEGs_at_6_hpi-gene_name
Caption: DEGs list at 6 hpi  Click here for additional data file
Genes (1356): ZNF394, DIO3, TAOK2, NAT9, MED15, ATF3, TMEM106C, BPGM, GRAMD1C, KHSRP, CBX8, LIN7A, PLK4, KNTC1, PDCD7, SNAI2, SPTAN1, SCAI, GPALPP1, SRP54, KIAA1549L, GLYCTK, NOTCH2, ZFHX2, COPB1, SBK1, ODF2L, AK3, UNC5B, AP3B1, EPOR, PER2, MAGI1, EXTL2, LETM1, SGO2, SLC3A2, MAPK15, PCDH7, VPS37B, ABRACL, HIPK3, RRP8, SMARCD1, HS3ST3A1, MAGEH1, SCP2, PPP1R12C, DDX56, SRPRB, SH2B2, SPRED3, IBA57, CAPN15, DOT1L, LYSMD1, ITPKC, FAM131C, UNC5A, MSRB1, GADD45B, SLC11A2, GEMIN5, ZNF605, TCF7L2, BLVRA, MMD, CEBPZOS, MIDN, LAMP1, KLF3, TDRD7, ZNF776, KDELR3, BBS4, ATG4C, TTC13, TXLNA, YTHDC2, RPTOR, TEX15, FAM222B, ZFYVE16, RAB42, ELF4, CETN3, TLE3, COL4A1, RHBDD2, ARL15, PLEKHG2, PLD1, WNT2B, DYNC2H1, DHX34, POLDIP2, FBXO31, SRPRA, ARHGEF11, SDF4, CXCR4, SF3A2, ITPRIP, ABRAXAS1, DOK6, DGKD, SLK, UBQLN4, RABL2B, ATXN2, PIK3AP1, GPR108, H1-2, SEMA3F, APC, PLEKHA8, ABCG4, KIF11, TVP23C, FAM124A, CRAMP1, PPP4R4, USO1, DNAJC13, HSDL2, CPLX1, MRPL10, TNIP1, RTL5, ZSWIM8, PPP6R1, PXN, PMS1, TMEM43, ELP4, PPP1R37, ARHGEF6, PES1, CCNG1, PATJ, ZMYM1, TRIM8, PPP1R1B, TONSL, BCAR3, VDAC3, ZNF324, SVIL, CCDC88A, ISL2, SF1, KIF14, RHBDL3, PDE4D, TMEM170B, BUB1B, WDR6, ZNF316, DHX32, ZC3H18, UBXN8, SH2B3, TET3, HLX, PHRF1, GK5, FANCA, MAFF, DNAH1, NEK2, FOSB, SLC39A10, CLCN7, ALK, LMF2, MYL5, SERTM1, TAPBP, SPTBN5, OPRD1, SEC16A, MON1B, SAMD9, TRIO, PAIP2B, FKBP3, PRICKLE3, NNAT, AXL, CTU1, ZFYVE27, BIRC3, ABTB2, NEXN, PPP1R16B, L2HGDH, MFGE8, CNTNAP1, SLC35E4, ATP2B4, NRP2, COLGALT1, MSL1, BRME1, BICDL1, LRRN1, TRAPPC13, PDGFA, MAP1S, ICAM5, MBOAT2, DIMT1, RHOT1, SMC4, ACBD4, LRRC47, HMGN2, EGR4, RRP12, KLF6, PDP1, TMEM35A, HUS1, KMT2B, CYTH2, PAQR5, IMPA2, SBNO2, GDPD1, KIF15, PSIP1, DEPDC1, PPRC1, TLNRD1, SOX9, WDR90, SRPK3, FIZ1, PCDH19, CCN2, SYNE2, FZD8, DTX4, BRD2, SMAD7, MAN2C1, TRPA1, SIRT6, PTTG1IP, TOMM40, KIF20B, ACTG1, STS, ACBD7, COG6, MAPK7, CCDC9, BAZ2B, RIPOR1, CREBBP, PRKAR2B, SMAD3, CEP170B, AJM1, MAST2, TMEM37, MTHFD1L, EGR2, ME2, FN3K, MRPL13, APOBEC3C, NRDC, SMARCA1, MAP3K11, MAX, SNX2, HOXB8, ARHGAP1, WDR74, PPP2R5C, HES1, NUDCD2, GON7, ANKRD34A, STAU2, B3GALT5, RECQL5, FHOD3, TSPEAR, MT-ND6, KCTD15, HLTF, THEM6, COG2, TSC22D2, C14orf119, SKIC3, ZNF343, CCDC97, SSX2IP, SPOUT1, GFPT2, WDR17, KLF2, DOCK6, TRIM41, PNMA1, RNH1, ALPK2, ZNF618, MGAT4A, CRYZL1, TMEM259, STK40, SPRED1, TSHZ3, PLEKHA5, RNF31, CDK10, HERPUD1, ZNF22, BRD1, E2F4, CD151, LGI2, SLC60A1, CHST10, NFIA, CHSY3, DYNC1I2, CCDC18, STK11IP, NLE1, AXIN1, CLUH, KCNA7, CLASRP, SBF2, SETD1B, KIAA1143, ARHGAP4, ST6GALNAC3, TMSB15A, ANO5, ADAMTS17, ATP2B1, GMPR, LIMD1, SPC25, IRF2BPL, BOLA2B, GGT7, TRIM47, ADAM22, SFXN5, STOX2, HCFC1, SMC2, FBXO32, RGS9, PLXNB2, EEF2, NDRG1, LBX2, PPP1R18, TUBB3, NAT10, IL32, BMP1, PUF60, IER2, PROCR, GOLGA4, PITX1, KSR1, JUNB, PITX3, CTDSP1, GYG2, CENPF, RAB26, RBM19, ECSIT, PDLIM4, RABEP2, CDC25C, RAB11FIP4, NAE1, CACNA1G, ZNF107, RNF44, HOXB2, ZCRB1, EIF2AK2, MYRF, RALGPS1, COQ7, MIIP, GTPBP2, IGHMBP2, ZC3HAV1L, MDGA2, MAPK8IP3, ZFP36L1, FAM153A, PTCH1, TAF1, TMOD2, RTEL1, TMEM266, LRRC34, SUMO1, CCDC78, ATG2A, GTPBP6, ARL4A, ATXN1, DENND2B, NTN4, MUS81, SMC3, ADGRE2, RIN1, SLC75A1, GALNT13, SYNJ2BP, KIF19, GSDME, CCZ1, PER1, HSPA4L, TNS3, MZF1, MKLN1, LRRC56, PXYLP1, SDHAF3, MEF2D, MAFK, ELOVL2, PIGK, ERCC6L, MTF1, MBD6, UBE2L6, QTRT1, UBALD2, FURIN, MRPS6, MSI1, ORC4, SPA17, ESF1, ARRDC2, SLC10A3, OSGEPL1, ZNF282, SMN1, TRIM38, ACAT1, GNG4, SPRY2, DPH7, PLA2R1, PLK3, NF2, KLF10, SLC9A1, SFSWAP, PARS2, OTUD7B, ST3GAL2, PGAP3, CFH, C1orf54, DUS3L, GNB4, SMG9, ARF6, ARSJ, GLIS3, LPP, TELO2, HIBCH, CLN6, ACOX3, TNFRSF8, PSTPIP2, VLDLR, DUSP5, ATOSB, MT-CO3, PARVA, XIRP1, SSB, MICALL2, NAPRT, CDK19, DDIT4L, ZNF691, SOWAHC, FOXA2, ALDH16A1, SLC35D1, ANKRD12, HDIP1, TRMT1, DIXDC1, STC2, PPP6R3, PDCD11, TMPPE, ANP32E, ZFYVE1, LOXL2, MIGA2, GPAA1, CCDC22, AKT3, IER5, UNG, SH3PXD2A, PRPF40A, SMIM8, SNX33, TTC33, TNPO2, JAG1, ZMYND8, MED12L, PIGN, NFKBIL1, SLFN5, CKAP2, PTPN23, HIP1, KBTBD7, AEN, DYSF, NEURL4, UGCG, SIX2, PCNX3, HEY1, GADD45A, PYCR2, MGARP, AOPEP, MAP3K15, IGFBP3, ATP7A, PDSS2, MGLL, GPR155, ASAH1, PIK3C2A, CHERP, PLEKHG4, POLR3D, MED20, NLGN1, EPHA4, PLEKHM1, OTUD1, DPYSL5, CDK14, DCAF15, SLC40A1, AGPAT4, MTMR14, PLS1, SRSF7, ARHGEF2, SLC27A1, EGLN3, TMEM167A, SRP9, AEBP1, TBC1D5, GMNN, ZZEF1, PHLDA2, ZNF772, SLC2A1, ZWILCH, FKRP, POLRMT, MMP16, MYOD1, STEAP1, GCDH, EDC3, SEMA4C, CRYZ, ACOT13, SPRED2, PAQR8, SLC35A2, TCF25, COL1A2, CXCL1, MIPOL1, NCAPG, TLE4, AFAP1L2, CERS2, ANKRD11, UGP2, PCYOX1, AKAP9, NCLN, FAM193B, ZNF646, CNOT12, C8orf33, DLGAP5, MIMS2, MSX1, FER, URB2, CMC2, DTX3L, ZNF697, GLTPD2, POLDIP3, FBXL6, CACNG4, NTNG2, LENG8, CYFIP2, CTPS2, CAD, PPARA, AGPS, ZC3H7A, EGR3, HARS1, CAMTA2, ERN1, ATF5, B3GNT8, FLNC, FKBP1B, CEP112, ARC, ITGA1, RPRD1A, RB1, DNAH6, URGCP, PRDM15, PLS3, REXO1, IFT81, SMARCB1, SRSF5, HLA-DMA, LRRC40, IRX3, DLX2, VCAN, MRM1, CPNE7, DDX31, VGF, ANKRD6, ITPKB, MCTP1, DENND4B, IMMP1L, RNF150, CPS1, KAT2A, CENPK, PLCB4, DES, ZDHHC5, RXRB, DECR1, AHRR, P2RX6, SLC1A5, IFT80, HMGN5, FOS, PLOD3, HGS, KANK3, TWNK, NOL3, CILP2, PIEZO1, RASIP1, DZIP3, TIMMDC1, ZNF335, CHRND, ZNF512B, GPSM2, IKBIP, CC2D1A, SLC4A8, MTX1, PKP2, ACSM3, ATRX, BRD4, CCDC150, GJC1, TJP3, CLMB, CDKN1A, LRRCC1, SKAP2, C14orf39, NPIPB5, CD9, RBM14, MTM1, INPP5E, ZNF692, ENC1, CLIP2, KCNN1, KLHL29, SNX4, EMC2, ITFG2, GNAO1, LYRM7, STARD4, HSD17B11, EGR1, SPRY1, ZYX, NUDT6, IL11, ASCC2, DLG4, ARFRP1, MBD3, RIC8A, ZDHHC20, FAM184A, HOXB3, C9orf72, CTU2, TAX1BP1, HPS3, KCNJ15, PLA2G4C, IQGAP2, DPH2, FBRSL1, DIPK1A, RAVER1, TOP2B, PDK3, MCL1, MEN1, RNF208, NIBAN2, XPR1, TUT1, H2AC6, TNS2, DHX37, LRRC41, EIF3B, CBARP, TOR4A, CDKN3, NKX3-2, IRS2, RUNX1, TMEM130, TTK, ARRDC3, BCL3, HERC3, ZNF292, INTS3, RPS6KA4, LPCAT2, UBTF, CEP55, YEATS2, KCNJ4, CCNH, TNFRSF1A, LTK, IFI16, TICAM1, QTRT2, PLXNA3, BSDC1, TOP2A, ATRIP, GCSH, CPSF7, DIAPH2, RAB3B, LBH, STON1, RBM12B, ZNF117, IRF2BP2, TBC1D8B, PJA2, LIN9, BDH2, POLD1, SREK1IP1, ARHGAP9, NRTN, HSP90B1, RAP1GAP2, TJAP1, CLBA1, SYDE1, ZRANB3, INTS11, TMEM106B, DDX51, ZNF623, SCLT1, AQP3, CCDC34, ALAS1, FLNA, CIP2A, ABCC10, LRRC20, BET1L, NUF2, THOC2, EIF1B, MYH9, SMURF2, ATXN2L, DDX11, MYPN, STMN1, AJUBA, PPM1L, VGLL4, EPB41L1, FBXW5, COG5, SMPD3, CD2AP, TTPAL, ZNF777, PKMYT1, DYRK1B, SEMA4B, TRAPPC14, TRIM16, BYSL, CHN1, CCDC167, ABTB1, FBXO36, RCN2, UBE2O, SPRTN, IQCK, PKD1, AKT1S1, SAMD4A, MANEAL, ARMC6, KIF20A, TUBGCP6, AGL, HIVEP2, SLC29A4, ARHGEF40, SHTN1, NHSL1, ZNF844, ATP5PO, IRS1, SYVN1, ZC3H4, TSPAN18, SACK1G, GLCE, CTSV, PRR22, GPR160, ZNF581, PSMD10, FAR2, SDF2L1, WDR4, ZNF480, BLTP1, ECT2, PTTG1, CDH15, ATP5MG, MLF1, SLC9C1, TMEM222, MOB3B, IFIT1, APOBEC3G, NREP, PUS1, EEIG2, CECR2, F2R, FADS3, TRIM56, TMEM201, SUSD1, GOLGA3, USP48, BUB1, CORO2A, HLCS, ATAD3B, PSMB9, KDM6B, RCAN3, HSDL1, ZNF460, PABPC1L, PHC2, STK26, NAB2, ZSCAN5A, NUAK2, U2AF2, SMARCD3, DHX38, CTH, SASS6, PPIG, MIDEAS, NSUN5, KLF4, PDZD7, CD44, MAP3K14, RELL1, TFE3, RPS6KA1, PLAU, RASSF1, SGCA, UBALD1, COQ4, BRCC3, SCAMP1, CEP162, NFASC, WDR81, SEC61A1, GGCT, ZFP41, WASHC3, TAOK3, RRP9, RASD2, SKA2, VRK1, DENND5B, PDE6D, DNMT3B, DUSP6, SERPINH1, KDM5C, SLC52A2, ABCD4, SIM2, KDM1B, DRAM2, THOC6, DDR1, NCAPH2, C4orf33, SIX5, LTBR, KCNMB4, ASPM, AGTPBP1, SQSTM1, MYH10, LONP1, ITPRID2, CABLES2, DDIT4, LATS2, MBTD1, TERT, RIDA, CDK1, DEPDC1B, GNG2, HSP90AA1, ZNF579, ZSCAN20, CHEK2, NDOR1, UBE2V2, SRRM2, NFKB1, TMTC3, TRIQK, EHD1, CTBP1, SMCO4, APBB2, ANKZF1, LRBA, STAC2, FAM174B, COL6A1, ZNF277, PRPF3, POLR3G, PAPOLA, RHOT2, FHIP2B, FAM219B, SLC66A1, SYCP2, SNX14, RFX1, TMEM198, RALGPS2, TESK1, COLEC12, CRTC2, ANKMY2, TFAP4, TTC3, EIF1, TPR, PLK2, CHRNB1, TMEM158, SCAMP5, CCN1, CXADR, GOLGB1, SERPINA10, LANCL2, SNAPC4, MYBBP1A, LMBR1L, PRR12, MAP3K6, SCAF1, POLR3E, SHISA2, NUCB2, ULK1, QRFP, OSBPL1A, SH3BP2, KTN1, GNG7, ZC3H3, TNC, SCD5, NR4A2, OCLN, ATP8A1, SLC25A30, GPANK1, CITED2, BOK, ZC3H12B, PHF19, FKBP7, PRRC2B, PCDHGC3, ZC4H2, LAMB3, DCX, PHF6, CDKN2B, LAMC3, STX11, SLC7A5, C6orf62, RGS3, SPRY4, SCN4B, INTS5, ZNF407, UCKL1, GRM4, PLEKHA6, YJU2B, TEP1, FCGBP, COQ8A, PLEC, ACADM, TRIB2, KIAA0753, DCTD, FASTK, RNF146, CYRIA, TMEM150C, INTS8, NMRK1, FAAP100, AGXT, TCAF1, SMOX, PLBD1, ZNF696, CBLN1, PPP1R15A, ZNF598, RECQL4, LACTB2, PRR11, RAB11A, TNFAIP3, HSPB8, RELB, SLC2A6, SACS, ORC3, RAPGEF4, RNF141, IFRD2, NOP14, LAMC2, AP5Z1, ZNF142, C2CD4A, HSD17B4, CHST3, ARFGAP2, PPCDC, TRAPPC2B, CASC3, GK, ZNF586, PACC1, DMWD, GET1, PRKCSH, MAP3K7CL, MFSD12, EMC1, DPP7, TAF4B, ANKRD46, PEG10, NDUFA5, REXO4, RAB11FIP5, DKC1, PNRC1, EEF1D, ZNF414, RAB31, DOCK11, SHISA7, LTO1, SHANK1, TRMT10C, ACHE, HIBADH, NOL6, BTG1, ZNF641, TRMT61A, RBBP6, ZKSCAN7, ZNF804A, SART1, ITPR2, TNFRSF10B, PBK, BRPF3, HINFP, DLG3, RAB29, HDAC9, ADPRHL1, UBE2T, CCDC80, H1-0, GNB3, MATCAP2, PPFIBP2, KIF18A, SRGAP3, TGIF1, KLHL7, CALCOCO1, NDC80, BICRA, MRPL19, UTP3, FEZ1, LCORL, NFKBID, PHLDA3, MCM3AP, ZNF513, TMEM123, TMEM79, GIGYF1, CENPE, URB1, TRPV3, HS3ST3B1, GNAZ, BCAS4, SH2D3C, TAF1C, EFHD1, FGD6, BBC3, IER3, ANKRD13D, ACADVL, VPS13A, SNRPA1, GRIN2C, AMPD3, STRBP, HK2, JOSD1, SLC30A1, USP36, ALPK1, PALM2AKAP2, ARL10, SLC1A4, DUSP4, CKAP5, PHACTR3, EXOSC5, RGMA, AVEN, SRRT, PRRC2A, IFTAP, PHYKPL, TGFB1I1, COL4A2, RCBTB2, ARRDC4, PCNT, SAMD12, RNF175, MASP2, PIP5K1C, ADAMTS14, GAS2, TIMM44, RASSF2, SMG5, CASP8AP2, WWOX, MPC1, DCPH1, BABAM2, FRMD8, XPO6, ADD3, IRF2, MOGS, SLC17A5, RPRD2, ATN1, MCM5, EPHB2, TM7SF3, SLC43A1, OSTF1, GPATCH4, NAV3, PRDM16, TRIM72, EIF5B, PFKFB3, ACTMAP, SIPA1L2, DDHD2, SMC6, IFFO1, RCC2, TNFRSF9, NBPF1, PVR, CEP70, SLC44A3, CSTF3, CALD1, ZNF668, KLHL17, SLC1A1, LARP1, CUL7, RAP2B, PHLDA1, LAYN, ABL1, HSPA12A, RBM20, PRRT4, TPMT, TEPSIN, LIF, CPEB1, MAMDC4, GLO1, LIMK2, CCAR2, ZNF707, RBM33, HLA-C, SCRN3, SLC30A9, ARMC5, HMMR, DSCC1, GMEB2, KDM4A, MDFI, CRTC1, FOXL2, KRT80, ZNF43, HIF1AN, DOK7, TXNIP, DKK3, SH3BGRL, PHKB, RGMB, ADGRA2, SLC27A3, SGF29, TSC2, SLC4A11, RELA, MIS18BP1, P2RX5, NFE2L1, HIVEP1, HEY2
